Source: Rummagene, which extracts columns of genes from supplementary tables. Genes are given as human symbols even where the study used another organism, and not in the table's order.

Genes (50): ETV4 RUNX3 HIF1A TWIST1 SMAD7 NR3C2 CEBPA CREB1 CREB5 ETS2 PTTG1 FOS ETS1 PARP1 SRF SP3 NFKBIA JUN REL STAT6 USF2 STAT4 RFX5 MYB CIITA STAT3 SP1 PPARD KLF8 EGR1 PAX6 ERG RELA SPI1 MAZ JUND HOXD3 RARA FOXP2 FOSL2 TWIST2 ZEB2 EPAS1 RUNX1 NFKB1 SIRT1 PPARA PPARG USF1 STAT1
Column: 41419_2021_4427_MOESM1_ESM.docx-0-Key_TF
Caption: LGG; IDH-wildtype LGG; IDH-mutant GBM; IDH-wildtype GBM. The flowchart is shown in Supplementary Fig. **S1**  SUPPLEMENTAL MATERIAL

Genes (31): TP73 E2F4 KLF4 SP1 FOXO3 CREBBP FOXM1 PRDM1 ATM HES1 CUX1 TFDP1 NR4A1 TP53 MEN1 MYC RB1 E2F1 EP300 ESR1 MED1 TBP E2F3 HDAC1 KLF5 PTTG1 YBX1 ARID3A IRF1 MYCN AR
Column: 41419_2021_4427_MOESM1_ESM.docx-1-Key_TF
Caption: LGG; IDH-wildtype LGG; IDH-mutant GBM; IDH-wildtype GBM. The flowchart is shown in Supplementary Fig. **S1**  SUPPLEMENTAL MATERIAL

Paper: PMC8654825
